Paper: PMC6485456
Source: Rummagene, which extracts columns of genes from supplementary tables. Genes are given as human symbols even where the study used another organism, and not in the table's order.

Column: v1.xml-Table_1-Gene
Genes (15): EGR1, NRAS, LTB, MAX, KRAS, DIS3, FGFR3, IRF4, BRAF, RB1, TENT5C, H1-4, TP53, CYLD, TRAF3

Column: v1.xml-Table_3-Gene
Genes (30): KRAS, EPHB2, FGFR2, ERBB4, EGFR, PDGFRA, FLT3, MET, BRCA1, MAP2K1, DDR2, NRAS, BRAF, ERBB2, FGFR3, KIT, KIF5B, RET, DNMT3A, MPL, KMT2A, CCND1, RARA, FGFR4, ROS1, ABL1, HIF1A, PIK3CA, IDH2, BRCA2
